Paper: PMC12147598 (part 3 of 3)
Source: Rummagene, which extracts columns of genes from supplementary tables. Genes are given as human symbols even where the study used another organism, and not in the table's order.

Column: mmc2.xlsx-Sheet1-Unnamed_2
Genes (2383): TMEM218 GAPT PORCN SMARCA2 CBX6 CD4 TRHR RAMP2 ACYP2 CAVIN3 CLYBL GRSF1 PVR PFKFB3 CSK ISL2 ABHD8 SORD ENTPD4 FAM78B MINDY3 PTMA NCAN LDHA CNOT12 FGL2 CMPK2 SESN1 ADAP2 DIABLO UAP1 SLC6A9 GOLGA7 BOK RWDD4 AP2A2 PCOLCE2 CPNE3 IGSF3 RAB5IF CAP1 KCNH2 PSMB9 MRPL16 CXCL16 PJA2 KCNA1 P2RX5 MKNK2 GSTP1 AVPI1 KCNS3 SDHAF3 C3 SUCLG1 CASP1 GLRB HTR3B COQ2 CTSZ CHRNA1 MAP4K4 NDUFAF5 RNF19B HEY1 CACNG2 UST NDUFAF2 SLC45A1 CBLB CDHR5 ENTPD6 GPR162 HDAC1 ANXA2 ADM SCN3B RNASEH2C HOXC8 ENTPD5 ARHGAP15 TAX1BP3 PAM16 EIF4A1 P4HA2 SLAMF9 TIPE2 CGNL1 COLGALT1 GFPT1 LIN7B TTC9B SHMT2 AIG1 ACLY STAMBPL1 SCAMP5 RPE FBLN2 RIPOR1 TNNC2 PELI3 MAGED2 CEP170B MAPK8IP2 UBASH3B SPOCK3 AARSD1 CFP PANK1 LPCAT4 PLA2G3 HPCAL1 ACTR2 MTCH1 PLEK UNC45A MTMR9 CKLF LIMD2 UTP23 DHFR C1QTNF5 TAF10 RND3 OSGIN2 MAFB NRG4 IFITM3 GNG12 FOXH1 CDC42SE2 PIGP DNAJB2 PDS5B DBI CAPG AMPH CEMIP2 NPHP1 PRPF19 DKK3 CDCA3 LRRTM1 NDUFAB1 CXXC5 LAPTM5 GAMT SLC25A3 PECR OCIAD2 RELL1 JUNB RHOT1 SERPINB2 PHACTR2 STBD1 KRTCAP2 ERI3 RND2 PDCD2 CBX8 SDHA WBP4 KCNAB2 ATP1A3 PPM1F ANKRD1 MRNIP REEP1 CHST10 CPD PDE6B PTX3 BAG3 TOMM5 IL6 UBE2M COQ3 PLPP1 EPN3 WBP1L LSM2 SLC19A2 GSTA4 PFN2 GRIN3B TSPAN18 CCDC28B RPL21 FTH1 PDPN GFAP TGFBI AJAP1 ONECUT2 CIAO2A SNPH TRIP10 ACSS2 CDIPT RALB CAMKK1 C2 HEXA PROS1 AK3 BCAR1 VWA5B2 POLR2J PTPN2 SFRP5 IFT81 GPR88 CRLF2 HMOX1 SSU72 SSBP2 NHERF2 B2M HCN2 HIGD1A FHL1 ANXA3 CACNA2D1 BAP1 CHMP1A ANKRD33B PAICS RRAS2 RHOB NOP56 DHX30 ANKRD35 MED27 DOK4 TUBB6 MRPL48 SUN2 TMEM41A MTPN PFDN1 GNGT2 MCHR1 RHPN1 DHX16 CYTH2 DDA1 HTR2B MBOAT7 CAMK1G CEBPD NAAA MRPL57 LCAT CD74 TCEAL5 KCNMA1 MANEA IGFBP2 KTN1 TGM1 CALN1 PDGFA CDK5R2 AVIL CLTC PLD5 HS2ST1 GABBR2 MYPOP PEX19 ITIH3 PPEF1 DTNBP1 PPM1J BEST1 FGD2 RALA ZFAND2A P2RY6 MAPRE3 PTPRS RAB9A RBM3 RAC3 ST3GAL2 BZW1 SMAP2 MRPL19 RPL24 DNAJC15 GCH1 NPC2 DYRK3 NDUFA13 CYFIP1 EEF1A1 LRRFIP2 BCAS2 AIP PIGX CDC25B CALCOCO1 PGRMC2 NCF4 CLIC4 ARL4A LRRC4B ARHGAP9 RNF208 SPHK1 FKBP4 STX7 FXYD1 CKMT2 MAP2K6 MAGEE1 SUSD6 GFRA3 PNCK CD14 TNFAIP6 ONECUT1 CSGALNACT1 NDUFA2 NTS LEPROT CLSTN1 PTPN5 SESTD1 PPHLN1 PSME2 PYCARD TCEAL3 CDH22 SPRR1A PRKACA PPDPF FAM135B ACAT1 MAP7D1 BCAN OTULINL DYNC2I2 CDC42SE1 TXN SPINT1 EPHX1 HSD17B10 RPS5 ITPK1 CLIC1 SLC1A4 SEC14L1 IFNGR2 IRAG1 MREG PDK2 DUSP15 MEGF11 RHOV SDR39U1 GLE1 ARAP2 FRMD3 PNP NR2C2AP SLC1A3 HSD17B7 GRHPR ADPRH ZNF106 HSBP1L1 CYB561 FBXW8 CASKIN1 SERF2 CYP4X1 ARHGEF4 GNG10 KCTD10 CMC2 SLC25A29 PARP3 MYT1L COMTD1 ERP29 NPTX2 GALR2 HAPLN1 TMEM60 METTL9 PPP1R15A LEO1 B4GALT5 ARHGAP20 BCL10 KRT28 BLTP3B FTL BCL7B JKAMP DCAKD HS3ST2 SMAD1 MAGED1 ADRA2C PDZD8 NEFL TMEM203 HOXC9 ARFIP2 ARRDC1 POMP MRPL38 ITM2C RTN4RL1 ZDHHC18 MRPL58 IQSEC3 PHLDA1 ABCF3 MADD CHGA CCL2 PLTP MAP2K1 RASL11B APOBEC1 PRKX EML2 ZFAND5 LPIN1 CAMK2D MAPK12 PRKAB1 NAPB SRGAP3 LRRC59 TRIM23 FAM117B FLRT3 LMBRD2 FBXL15 NCDN TIMP1 LRCH4 TIMM29 DSTN VAT1L AZIN1 CMIP GLS2 RAC2 MRPL22 MLC1 SLC23A2 ENHO PRXL2A GADD45G BEAN1 SRA1 NUDT8 EMC9 DGCR6 THOC7 CSNK2A2 NRG1 LGI3 MYO1B VCL NRIP3 RALGDS LAPTM4B LSP1 GAS2 SMAGP EFNB2 CYFIP2 KCNC4 DYNC1I1 ALCAM MED24 PLP2 AMIGO1 ARFIP1 ZFYVE27 SOX15 JPT1 CPNE6 MGP MRPS17 ATP2A2 UBE2D1 ANGPTL2 CLEC12A STAT6 CDC25C SLC39A5 RAB18 CAMK1D RAC1 ID2 GATB KLF6 YPEL3 NRXN3 CDC34 ATP6V1F CIT SAPCD1 SLITRK1 PDXP PIP5K1B MEDAG ECH1 LRRC75B C1QA SLC25A20 GOLGA4 YIPF5 ARHGEF25 NR2F2 TSPAN4 KCNJ12 SEMA4F LRRC42 INPP5J DAZAP1 JUP CAMK2G TUBB4B KCNA2 HMGB2 SGPL1 HAMP PTGES2 DZIP1 KCTD2 IRF2BPL SLC25A33 CLDND1 B4GALNT1 CCDC175 NPL TALDO1 NACC2 KCNN2 CRYL1 RAB8A GPRASP2 SIPA1L1 ZC3H7A VKORC1 ABHD4 MRPL23 GNAS TMEM233 PJA1 LRRC49 OXR1 EPHB6 ESRRG SYT3 NDUFB7 CFAP36 TMEM176B DNAJB4 HOMER3 RAB3A PPP1R36 COMMD3 LMO2 CSF2RB HEXB PACSIN1 CLN8 KCNE3 LRRN3 ABHD12 PRIM1 LHFPL1 CSPG5 ANKRD55 ARPC5L CHGB SNAPC1 PLEKHA2 ITGB1 TIPRL INSIG1 PAQR4 MUSTN1 CAVIN1 KGD4 NSDHL NMB GPRC5C TUBB2B GRIN1 SNCB RNF114 TMEM14C UCHL3 BOLA3 SYNDIG1 SLC7A10 ROCK2 RHBDL3 PTPRA STOML2 ARFGAP2 STMN2 TUBG1 NARF LUZP1 DOC2A PKM STAT3 RASSF1 LYN TYROBP APOD FKBP1B DGAT1 SMAP1 RABL6 GLOD4 PLEKHD1 ANXA5 DYRK2 LRRC73 NLN TSPAN13 CFLAR TPM4 PRKAB2 AMPD2 DRD2 GRIA2 TMEM179B SRI TMEM183A SNAPC5 UTRN TMEM179 CD63 GOLM1 TMPO MYADML2 PHKG2 SLC10A4 ISL1 SPSB1 CD33 DGKI LIMK2 HACD3 FXYD7 KCNJ14 TSPAN31 CLEC7A SMIM8 NRIP2 ELL2 TSLIG3A GYG1 KLHL24 MTRES1 BANF1 FLOT1 CYB5A TWF1 TP53 IFFO1 LSAMP SIRT5 TRAFD1 FCGR2B OSBPL6 PCBP2 CTSS SLC2A5 ALDH9A1 ACAN LITAF CCDC152 NFYC POU2F2 CAMK1 SH3GLB2 ASTE1 HSPH1 CORO1A GAP43 CD40 IL10RB NABP1 TMEM223 ELF1 CGRRF1 CARHSP1 DEF8 TMEM145 TJP1 KYAT3 GADD45GIP1 ILRUN RRP9 MYH14 CTSC RNF7 HMGA1 NAP1L5 WSB2 ARL10 TBC1D10A NEK6 GSTZ1 KIF3B CFAP410 OSTC MT3 FOXP1 PIM3 RRAD CNTN4 PTGES RIMS2 EEPD1 SLC7A5 ENDOG KCTD5 PABPC1 RIPPLY2 NGFR SYNM TMEM184C L1CAM CBARP TST PCDH17 NNAT MID1IP1 SDF4 GABRG2 PRAF2 STRIP1 SLC51A CIDEA RAB3IL1 MGMT HSPE1 CCL7 MAPK3 ANKRD27 CTSB P4HB CITED2 ADAM9 BTBD8 PROCR MRPS31 GNPDA2 RNF128 SLC39A1 MEF2C XXYLT1 STK32A PLEC SNX1 RASL10A SLC12A5 TRAPPC4 SLC24A4 DACT3 SRPK2 CRABP2 CXCL17 ABCA3 YBX1 STK39 VWA7 SLC31A2 VSTM2A TMED3 CNMD CDK14 NDUFB11 HSP90AA1 TMSB4X CRMP1 AP1B1 IDH1 ATPAF1 PCED1A RBMS3 ANKRD13D CHCHD3 NTSR2 CCKBR BEGAIN REC114 TSPAN2 MOB3A HAT1 ADCYAP1 TIMM10 CREB3 ARHGDIB NXPE3 HAPLN4 RPRM MCTS1 NOP53 RNF115 MANF NEFM EDEM2 DLGAP4 NDUFC2 CXCL13 GGTA1 HIP1 PRKAR1B ZFP91 DUSP26 P2RY14 HCAR2 INKA1 DDAH1 KRT26 RUNDC3A BCKDHB FPGS MRPL33 CTR9 ST3GAL6 MYG1 TSC22D3 PTPRF FMC1 VAMP8 HIF1A CCT6A CALCB SPNS2 DZANK1 RNH1 DDX24 KCND3 STX8 NUDT2 GDPD5 S100A11 BDH2 GPHN TCN2 CD84 SLITRK3 PLBD2 ABI1 MCEE PCNX1 TTC32 MMP15 CDIP1 SMS FCHSD1 FGF13 GPR183 CS AIF1 EEIG1 RGMA PDE1B PSMD2 IGIP KLRK1 PSMB8 FBXO9 CENPN ADAMTS1 TTLL7 DNAJB9 KIF5C PPP2CB GPR84 GLUL AGL CFH RBM11 MACF1 ARMC9 RPL14 SNAP25 PPP1R14B DPM1 CD37 HNRNPA3 CDK5 WDR6 GFM2 MAPK1IP1L C1QB ATP6AP2 FXYD5 HEBP2 PARP1 KCNAB1 SHISA5 TSLP OCEL1 PXK ZFP36L1 EDN2 GOLM2 LYPD1 BDNF INKA2 TTYH3 PATJ ALAS1 PDE2A KBTBD2 CACNA1G PHYH COPG2 UQCRB ASPHD1 PLS3 TCEAL9 CDS1 CACNB1 PINX1 SERPING1 IL13RA1 CRAT AHSA1 NAA20 JUN WASF1 ATG12 FABP5 CADM1 PIANP PROKR2 SEPTIN9 DDIT3 PGP YAF2 AVPR1A MRI1 NCOA1 CHODL ATG2A CDV3 TESC RHBDL1 IFITM10 SBNO2 MRPS11 GGCT NDUFS7 SLN SCN9A FSTL1 CCDC102A TSPAN17 FZR1 MRPS18A ABHD17B TSPAN12 TSPAN9 MRPS5 UBALD1 TMEM14A HNRNPL GBX2 THEM6 COQ10A EMC3 MICU1 RGS3 PHLDB3 DTD2 CFI RPS2 PIK3CA TLN2 CDKN1A STAC2 PPP1R1A XDH TOR1AIP1 EFNA1 TMEM53 ARHGAP24 MCUB SNAP91 PSMD8 TMEM54 CPNE4 ST8SIA5 KRT222 YPEL4 TLL1 ARPC2 CTSH NEBL TMEM17 GPAT4 ELMOD1 TYRP1 YBX3 ATP1A2 STOM PFKM OTULIN FDX1 AAAS GPX4 CD38 IDI1 TCOF1 KCNIP4 TOGARAM1 MTUS2 TIMP2 FAM131C MSTN ST3GAL5 ABCG1 LDHB PANX1 ITSN1 PLIN2 RGS2 SYP TMED9 GPR158 TMOD2 XBP1 SERINC1 TEX9 CNBD2 ABHD14A PDIA5 NDUFAF7 TRIM15 TMEM222 NDUFAF3 SERP1 RAB11FIP4 C5AR1 PGRMC1 OSBPL3 MPC2 HHATL NCKIPSD ARPP21 TES MANBAL CBR1 SSBP3 TPD52 CIB2 CCNH SNAPC2 USF2 PAK6 NCS1 NT5E RIT2 IL24 DNAJC21 GPC1 GPR137 SYNE4 NUCB2 HSPB1 FDPS ETS2 IDH3G NME4 PDHB FNDC5 TPGS2 ZDHHC9 HSPB6 APOO NTNG2 RASSF4 CYSTM1 PGF NDUFC1 SRP19 ETFA ST3GAL4 CCNB1 GRK6 RPRML CCDC91 NRARP PCLAF TREM2 CISH LIMS1 AP1AR KIF3C VEZT EIF2AK2 TRIB2 GAL SLAIN2 PFKL MYD88 MPND KCNG4 ETV1 CTBS CD44 ATF3 PSMG2 PCBD2 TBC1D14 NKIRAS1 STK16 FGF12 RNF157 MMP3 EIF4EBP1 IQSEC2 GPM6A KCNK1 NAV1 GMPR TSPYL4 LAT2 ATP5F1C TPD52L2 SORBS1 SP100 IMPDH1 USP12 CD7 NFE2L2 SOD2 CAPN5 DMAC1 WNK2 PTRHD1 PRKAG2 HELLS TM7SF2 GLRX2 SPTSSB MAN1C1 PDGFD EXOC5 GNG2 SLC1A1 ITM2A TAF11 TNIP2 MRPL28 SHH CR1L PIGH NME7 RGS1 SSH1 DPYSL2 VAV3 TMEM43 ACP2 PTPRO BLOC1S5 S100A3 CRISPLD2 SLC25A5 SS18L2 MXD3 EFR3B RDH16 HMBOX1 TOMM34 S1PR3 NUDT19 PSIP1 LPCAT3 LPCAT2 SLCO5A1 CACYBP SPR TMEM259 EGLN2 BASP1 SERINC4 AP1S2 MEIS3 SIRPA NDFIP2 GPR150 PRELID3B PLPP4 NELL1 EIF4E3 C1QC RASSF10 RIC8A VAT1 RNF167 TEN1 RAP1GAP FSCN1 SPI1 CNST CIDEC TTC9 SGPP1 SPARC VWA5A KHK TMEM11 NEFH SLC17A7 HCK MX1 PLXDC1 GABRA1 MAP3K3 AIDA ABCA1 GRIK1 FRY NDUFA6 CD48 CPT1C PLPP5 MRPL21 AGTPBP1 FLYWCH2 RSU1 BLVRB COX7B SGCB SRGAP1 NUDT16L1 GAS6 OSTF1 ASAH1 PSME1 SCPEP1 UNC93B1 IGSF8 ATF4 SLC16A14 SCN11A CTSF SLC27A4 IRAK1BP1 ID4 PXMP4 UBA1 TPM3 MYL12A PFDN5 MISP3 TMEM176A NDUFV2 SPARCL1 KLHDC8B FHL2 TPK1 ALAD VMA22 VSNL1 TMEM120A ARG1 HTATIP2 U2AF1L4 FABP7 SMAD9 TOM1L2 ACAT2 ACTB CIRSR ZBTB11 PTTG1 NUCB1 SEMA3C LURAP1L PDZD9 KIFC2 TIFAB RASGRF1 SCAMP2 STEAP1 RHOQ SPDYA LHX4 NTPCR PCSK2 NFYB TMX1 NCOA7 PPP1R7 SLC14A1 HSPA2 CEP44 SLC7A7 PF4 HAX1 MKKS AKAP6 OTUD6B NUDT22 ANKRD34B MVP MAX MAP6 SH3GLB1 CHRM2 CDKN3 PPP1R1C LTO1 FHOD3 KNDC1 ACSL4 ACTG1 GABRB1 DRAM2 GCNT2 BCL6 TMBIM1 TMOD3 VPS37B TEX261 RP9 WASHC4 ELOVL5 PLSCR3 CACNG3 CALML4 SERPINA11 ASPNAT COXFA4 NOP14 CHST15 VSTM2B PLXNA1 ADGRB2 THAP3 CD180 HDGFL3 CNTN1 PITPNM1 OTUB2 OLA1 RCAN3 DNAH17 ZC2HC1A SUMF1 GABRA2 EMC4 KLHDC10 HK1 TMEM126A ATP5PO NUPR1 ABI3BP PRDX6 GALT FCER1G PHKA1 CSRP3 ROGDI PTPN6 BBS2 NECAB3 LARGE1 FOLR2 DPYSL3 GRN SP110 RERG ATP11A FBXW11 ITPKC SSC5D EIF2B5 MRPL12 PTPN9 SLA BFSP1 FOXN3 CENPU CD276 TSPAN3 HYPK LRRFIP1 RSPO2 ELMO1 CBFB CHN1 TPBGL UVRAG ITGA7 PGK1 GOLGA7B ARID5A CDH18 TM4SF1 SLC41A2 DPP10 RASL11A PPM1H PDE4B TMEM50B NR2F6 FAM110A ARHGAP5 MYO10 SLC4A10 IFT27 PPP1R14A THRA CAST SMIM14 AXL ANO3 MMD RGMB PVALB MPV17L2 ABHD1 RGS4 TMEM119 HNRNPD TRIM37 BTBD2 IPO5 MRPL37 CHRNB2 ITGA6 HES6 TRPV2 MORN5 STK38L NAGK SIPA1 CMTM3 PCLO CALCA IER3 TCEAL1 RAB31 CCNG1 CBLN1 ATOSA ANKRD52 HEBP1 RRP12 NDUFA5 UBE2R2 NDUFS3 RIBC1 TSLIG3C MGST2 TMEM248 DUSP1 NDRG2 LEMD2 ATP6V1A CELF4 IBSP LAMP5 RTN2 LGMN FLT3 AIFM3 ETV5 CPSF2 THBD AIMP2 VPS4B RASA1 CLIP3 EN1 ZMYND8 LINGO1 VAMP4 PRXL2C DPM2 OS9 FUCA1 BLNK ANO6 VAMP1 REEP4 GABRA5 HOPX PPP4R4 PLK2 LYSMD2 TPRG1L ZDHHC2 RASAL2 KCNC3 CCDC184 AOX1 RAB9B ADAM19 PAF1 RASD1 AZIN2 RAMAC GADD45B FHIP2B RAB33A PLCB4 IRF5 ITGB1BP1 GPRC5B PHYHIPL HEXIM1 MDH1 MRAS CLU WDR55 USP2 KCNIP3 ACSL6 PLEKHH1 SMDT1 AFTPH RCL1 ENO1 EVL SOAT1 EIF3C ARMC10 CHD6 SUSD4 IGHMBP2 HDAC11 IRF8 CD53 KANK4 SAT1 HCN1 NOVA1 PRRT1 GCHFR SCN1A CTSL TNIK TAPBP LDHD LAMTOR5 ELOA USP33 IRF9 SH3GL3 MTFR1 ST7 HS6ST1 ALKBH5 ADAMTS4 QDPR NPTX1 HACL2 MAD1L1 CRYAB NEDD9 NT5C2 MAN2A2 EPSTI1 DCN FRMPD1 DAGLA TXNRD1 IL33 ARFGEF1 PNRC1 ACVR1 ARL16 TLR2 POLR3G RAB3C CST3 PIK3CD APH1B GLS IFRD1 TCIRG1 MED15 LPXN MRPS34 MRPL35 FAIM ACTL6B GPR68 YDJC TNFAIP1 TNFAIP8 OSBPL2 ANKRD46 HSPB8 PCTP PRSS12 TIMM17A PSMG4 TAGLN KCNA6 JMJD6 GRWD1 CELF2 SPAG1 SH3BGRL CYP1B1 NFIL3 LSM7 ALDH3A2 IFNGR1 PPP3R1 CLIC3 CHCHD7 KCNH7 BCL3 ITGB2 NAXE CRTAC1 TIFA CIZ1 ID3 USP46 PRKCE RPL22L1 NME1 CLEC2L LSM1 ST8SIA1 MALSU1 TUBGCP3 SCX SLCO2B1 MOGAT2 TUSC2 IGSF21 ACHE TRIM47 ASIC1 SPCS2 SOCS3 SCAMP1 MAP1S SERPINI1 RASSF8 IFI44 RGS10 PLOD2 NAMPT HTR2A TMEM196 VSTM2L PAXX TRIB1 KCNMB4 GNG13 EGFL7 TM6SF1 PHPT1 ARVCF H3-3A CST6 KCNK9 CDO1 GFM1 JAK2 PARM1 VPS26A RPH3A DNAAF10 TRMT2A NDUFA12 EIF1B RARRES1 AP4S1 RITA1 RPL36A SPTAN1 TBC1D1 ABHD3 ASS1 CCR5 AP1S1 MPC1 SLC5A7 NDUFS4 REM2 PAQR3 PPCS CX3CR1 CAPRIN2 COX5B CYP4B1 UQCRC2 TXNDC5 DHCR24 SEZ6L2 LRPAP1 NDUFS1 MRPL42 S100A4 KCNN3 MOAP1 NFASC NIPA2 CELSR2 PRIMA1 MTAP UBE2A TNS1 SYNGR3 IDH3B RNF2 CRYGA FOSL1 SPINT2 ALDH16A1 NOMO1 SH3GL2 CERS6 MSMO1 WSB1 ACSL3 SNAPC3 NRN1 SERINC5 DNASE2 CIAO3 NME3 UCN RET APP LYRM7 MGST3 NDUFB3 VIM PAK1IP1 PLEKHB2 GADD45A ADGRL1 NFIA HERC3 PPP1R2 PTN MMP12 PPIL1 SRP9 CORO6 TMEM35A EDIL3 GLIPR1 PRDX3 TMEM150C FAM234B DCLK1 ARMCX6 SIX4 IDNK STX1A CHST2 HSD17B8 NTM RELL2 SCN3A PLOD3 SEC22B PIK3IP1 EHD3 AHR RDX AIFM2 CREM CD47 PLAU BIN2 IZUMO1R MLF2 PYGB HOXC5 PTTG1IP C2CD2 STX4 KCNS1 RHOC EXO5 SYNDIG1L RFK SELPLG HAS1 DISP2 TSPAN5 RASSF5 PGM2 EIPR1 DNM3 ENTPD3 PDE1C LIFR EPN2 COX6A1 PITPNA LASP1 CDR2L DMXL2 IGFBP7 MTDH EVA1B PLA2G15 CCDC172 BCAT2 IL4R GNAI2 SCG2 DRC5 ATP5MC3 SMYD5 INCENP CIMIP2A ACYP1 TSEN15 SYNGR2 KNSTRN CEP19 TCEAL6 PCYT2 WASL SELENOM TNFRSF21 RIOK3 HDAC2 SOD3 SLC35E4 TMEM38A FLI1 TOR1B CHAC2 SH3BGR PLEKHF1 CPNE8 FN3K TPD52L1 MMP16 NFIC CD68 RAB13 LAPTM4A PPP1R12A APLP2 AURKA SEC63 EXTL2 LRRN2 PLEKHN1 ESYT1 FABP3 JAML CFAP20 CRBN NRIP1 CEP63 MFSD1 EIF2AK3 MRAP ZBTB38 PGS1 TLN1 UTS2B LDLR CISD1 MPV17L CHAC1 TMEM87B DAD1 CNRIP1 TNFRSF1A SLC36A1 DTX2 BOD1L1 GLMP SLIT1 CLDN12 SLC27A3 BTG1 CMTM7 CHCHD1 CSNK1G3 DOK3 EGFL8 MAP1LC3B SDHD KIF22 PTP4A1 ABCD2 TRIAP1 NAA60 PPP1R18 PTMS DTYMK ANXA11 ABCB9 SOX11 RCAN1 A3GALT2 GM2A NEXN RPS24 LRRN4CL UBE2QL1 HOXD1 CSF1 RNF122 AP3S1 PSMG3 PIM2 CYRIB NDUFS8 TUBB2A MRAP2 SLC22A17 KYAT1 MBTPS2 RCSD1 TOB1 MYC RTKN VPS29 DNAJC6 SCG5 AP2B1 NAP1L3 CALB1 FGF21 ATP5MC1 FN3KRP NMI NDUFA11 CHORDC1 CWC15 SFXN5 ZBED5 EMP3 PHGDH NSG1 CMPK1 STMN4 ZCCHC12 SLC2A1 SLC7A6 GMFG MRPS35 SNX7 MRPL55 PLEKHO1 CCND1 DLST MX2 MEST PPP4R1 TOMM7 CLMP IFT43 ALDH3B1 SYT12 PLEKHA3 TTC39B RBFOX3 UCP2 CD55 HDHD5 CDR2 XPNPEP1 GRIA3 OAF HSF4 P2RX6 CRY2 TSPO UQCRQ PCYOX1 RGS6 HAPLN2 GFRA2 B3GALT5 PTPRN BIRC3 ECEL1 NDUFB9 IL27RA CYBB CRLF1 TGFBR1 PCDH7 FUZ NDUFB10 RAB11FIP5 RARRES2 VSIG10L PLAUR BTG2 LCP1 ATP2C1 GPR22 LY86 HNRNPF PTPN1 ATP1A1 MINK1 FBLN5 IDS IFI35 ATP9B DDT BTG3 ALOX5AP GNB1 UBE2O CARS2 TRMT112 GJC2 HOXB6 PANK4 COQ8B HELQ ERC2 BLVRA PRRG4 CASP3 LRRC24 CYBA PARN PDCD6IP ELP3 LAMTOR2 SEMA6A PPP1R12C PSAP SERINC2 MGAT3 LDAF1 ZYX MASP1 PRKACB SOS1 TMEM134 ATP5PD SLC29A4 TMOD1 NID2 LRAT TMEM117 EZH2 RAP1GAP2 FADS3 SEL1L3 KLF7 MSN ANGPTL4 SRC SLC9D1 SAMD14 PTBP1 ENO2 NEK7 DGKE RCAN2 IER5 ATR ASPHD2 HMGCR CARD9 ARF4 JAG2 ATP5MG ACBD4 NET1 HTR3A UBTD1 CDC123 DYNLRB1 ARPC5 PLD4 SGPP2 DUSP6 KCTD17 DNAJC27 PDLIM4 AMHR2 PLA2G7 DNASE1L1 CORO1B MAPRE1 KCTD3 VIP RAP1B ATP1B3 MAGT1 NFAM1 KPNA2 MLLT11 CHL1 LARP6 ORC2 NRSN1 NDUFB5 BAK1 TUBA8 ATP2B4 MRPS28 OLFM3 CHST12 HERC1 SLC3A2 MIGA2 SYT4 PKIA SPOCK2 CTNNA2 STK11 ATP6V0A2 GPR108 LGALS3 CRIP2 CNOT7 SLC25A25 POLR1G NR3C1 SLC7A6OS EID2 ALKBH7 DBN1 TRIM65 SAP30 TMEM25 TMEM205 GNAI3 EHBP1 CAMTA1 BIN1 GIPC2 DAP ABHD6 YKT6 RTN4R CRISP3 ARRDC4 HMGN2 TMEM255A PDLIM1 ADA NTNG1 HAUS6 SKAP2 CCDC32 SLC2A3 F10 FEZ1 BID ARMH4 CLEC10A HMGN3 UBE2G2 AK2 POMGNT2 INAFM1 REG3A LAP3 B4GAT1 NR1I4 EEF2K SEC23A ABLIM2 MAN2B1 GDA LMO4 PKIB CSF1R RND1 CACNB3 MOB1A BNIP3 VGF MRPL2 ZFP36 SLC7A14 NKAIN3 TNFRSF12A CLCN4 EBP VAMP2 CCDC126 SLC35E3 ARPC1B SLC44A2 G3BP1 RNF11 HTR2C CDC5L CPT1A LGALS3BP RAB32 NUDT14 MAOA ACBD3 TPBG AVEN MSRB2 MYADM ALKAL2 BCAM GFUS POLR3C KLF10 PIGQ CLDN4 TLNRD1 CCDC160 FYB1 SDCBP2 CMTM6 SLC37A4 SLC4A1AP PDCD4 SHISAL2B SUMO3 MVD ADAM22 PRR13 GTF2I LCE1F RAB33B GNB2 GPCPD1 CNIH4 LAMP2 CEP120 HECW1 SMIM3 RHOF TRAPPC10 PRMT8 ABI3 SSX2IP MTMR7 ADGRG2 PLCD4 NR1D2 PNMA8B CYRIA LIMK1 SULT2B1 MB21D2 NUDT7 CSNK1E NPY TMEM86A DYNLT2B FCGR1A GSTA3 LATS2 ACP6 SIRT3 KRAS SEMA7A PLCD1 TUBA1A LMO1 ARL2BP NPS AOPEP GRB14 G0S2 UCK2 CSF2RA RPA1 MDP1 EHD4 DPP6 SPRYD3 UBLCP1 PA2G4 TDRP SPATA1 JUND STMN1 TGIF1 AP3D1 TPH2 NDUFA8 MFAP3L RAPGEF4 PTEN NDUFS2 DLGAP3 OMG ISCA1 MRGPRE PDP1 GPR19 CSDC2 CASP4 CBLN2 VPS37A GPR34 SQOR CD300A GLRX5 PDCL3 SMIM18 NINJ2 FUNDC2 PCBD1 HTR1D RAB15 NECAP2 CFD APEX1 ACOT13 UBC ADAM11 ERCC5 CHN2 WDR1 DGAT2 FGF9 SLC39A6 RNF112 KCNQ2 PNPLA3 PLAT ALKBH3 CD200 ORMDL2 NUB1 PMP22 BHLHE40 DLEU7 TMEM192 LGALS1 PITPNB ZDHHC22 ANK3 IL1R1 FAIM2 MAEA MCTP1 APBB1 SLC9A1 GNG3 REX1BD SLC39A13 KCTD13 EAF1 MOGAT1 ATP2B3 SIDT2 NDUFB4 MARCKS PRC1 FLNC CNN3 TMEM208 PRPH ARF5 DIRAS1 FYN SAPCD2 COX5A
